Gene lists read by software from the paper's tables and supplementary files (Rummagene). Names were converted to human gene symbols, whatever the organism studied; row order is not kept.

Genes (6): ACOT2 AGXT2 ASPG FADS2 NAT2 NAT8
Column: nsm.2020.0009.nxml--Closest_gene
Caption: with COPD phenotypes, 6 associated with airflow obstruction phenotypes had edges to gene nodes (**Table 5**)  Module variance explained by genetic and environmental variablesAGXT2ACOT2NAT2NAT8ASPGFADS2

Genes (120): ACADL ACADS ACOT2 ACTG2 ADGRA3 AGXT2 ALMS1 APH1B ARPC1A ARPC1B ATP5PD BIRC5 BUD31 C12orf43 C2orf78 CABP1 CASKIN2 CDK10 CHMP1A CPNE7 CPS1 CYP3A43 CYP3A5 CYP3A7 DDO DGLUCY DOLK DPEP1 DUSP11 EGR4 FAAH FADS1 FADS2 FANCA FBXO41 FEN1 GRB2 GTF2B HIBCH HID1 HNF1A HPS1 INPP1 ITGB5 JPT1 KANSL1L KCTD2 KYAT3 LACTB LLGL2 LOXL4 MLEC MOGAT3 MROH2A MYL1 MYRF NAT16 NAT2 NAT8 NT5C NUP188 NUP85 OASL OR2AE1 OTOP3 PHYHD1 POP5 PYROXD2 RAB8B RPE RPS27L S100A10 S100A11 SH3GLB2 SLC16A5 SLC17A1 SLC17A3 SLC17A4 SLC22A16 SLC22A2 SLC6A13 SLCO1A2 SLCO1B1 SPATA2L SPATA33 SPIRE2 SPPL3 SPTLC3 STAMBP SULT2A1 TCF25 THEM4 THEM5 TMEM258 TMEM94 TMPRSS11E TPM1 TPRKB TRIM4 TUBB3 UGT1A1 UGT1A10 UGT1A3 UGT1A4 UGT1A5 UGT1A6 UGT1A7 UGT1A8 UGT1A9 UGT2B15 UGT2B17 UGT3A1 UMPS UNC119B UNC80 VPS9D1 ZBED8L ZKSCAN5 ZNF276 ZNF789
Column: Supp_TableS1-S19.xlsx-Table_S12_Annotated_mQTLs-Unnamed_8
Caption: enzymes, 35 nucleotides, 25 carbohydrates, 11 energy pathway compounds, and 11 partially characterized molecules (**Supplementary Table S1**)  Supplemental data

Genes (53): ACADS ACOT2 ADGRA3 AGMAT AGXT2 ALMS1 ASPG BIRC5 BST1 CABP1 CHORDC1 CPS1 CYP3A7 DGLUCY DPEP1 FAAH FADS1 FADS2 HEATR4 INPP1 KANSL1L KYAT3 LACTB MYRF NAALAD2 NAT16 NAT2 NAT8 NT5C NUP188 OPLAH PYROXD2 S100A10 SCO2 SLC17A1 SLC22A16 SLC22A2 SLC22A8 SLC6A13 SLCO1A2 SLCO1B1 SPTLC3 SULT2A1 TMEM258 TMPRSS11E TTC38 UGT1A1 UGT1A8 UGT2B15 UGT3A1 UMPS ZNF789 ZSCAN25
Column: Supp_TableS1-S19.xlsx-Table_S13_Independent_mQTL_SNPs-Unnamed_6
Caption: enzymes, 35 nucleotides, 25 carbohydrates, 11 energy pathway compounds, and 11 partially characterized molecules (**Supplementary Table S1**)  Supplemental data

Genes (28): CHMP1A CPNE7 DPEP1 FADS1 FADS2 FANCA FEN1 HPS1 LACTB MYRF NAT2 PYROXD2 RPS27L SLCO1B1 SPATA2L SPIRE2 SPPL3 TCF25 TPM1 UGT1A1 UGT1A10 UGT1A3 UGT1A4 UGT1A5 UGT1A6 UGT1A7 UGT1A8 UGT1A9
Column: Supp_TableS1-S19.xlsx-Table_S16_COPDGene-Emory-Unnamed_9
Caption: enzymes, 35 nucleotides, 25 carbohydrates, 11 energy pathway compounds, and 11 partially characterized molecules (**Supplementary Table S1**)  Supplemental data

Genes (93): ACADL ACADS ACOT2 ACTG2 ADGRA3 AGXT2 ALMS1 APH1B ATP5PD BIRC5 C12orf43 CABP1 CASKIN2 CDK10 CHMP1A CPNE7 CPS1 DGLUCY DPEP1 DUSP11 EGR4 FAAH FADS1 FADS2 FBXO41 FEN1 GRB2 GTF2B HIBCH HID1 HNF1A HPS1 INPP1 ITGB5 JPT1 KANSL1L KCTD2 KYAT3 LACTB LOXL4 MLEC MOGAT3 MROH2A MYL1 MYRF NAT16 NAT2 NAT8 NT5C NUP188 NUP85 OASL OTOP3 PHYHD1 POP5 PYROXD2 RAB8B RPE RPS27L S100A10 S100A11 SH3GLB2 SLC16A5 SLC17A1 SLC17A3 SLC17A4 SLC6A13 SLCO1A2 SLCO1B1 SPATA2L SPATA33 SPPL3 SPTLC3 STAMBP SULT2A1 THEM4 THEM5 TMEM94 TMPRSS11E TPM1 TPRKB TRIM4 UGT1A1 UGT1A10 UGT1A3 UGT1A4 UGT1A5 UGT1A6 UGT1A7 UGT1A8 UGT1A9 UMPS UNC119B
Column: Supp_TableS1-S19.xlsx-Table_S17_SPIROMICS-Metabolon_mQTLs-Unnamed_9
Caption: enzymes, 35 nucleotides, 25 carbohydrates, 11 energy pathway compounds, and 11 partially characterized molecules (**Supplementary Table S1**)  Supplemental data

Genes (6): ALMS1 DUSP11 EGR4 NAT8 STAMBP TPRKB
Column: Supp_TableS1-S19.xlsx-Table_S18_SPIROMICS_-_UC-Unnamed_9
Caption: enzymes, 35 nucleotides, 25 carbohydrates, 11 energy pathway compounds, and 11 partially characterized molecules (**Supplementary Table S1**)  Supplemental data

Paper: PMC8109053
